Paper: PMC11706089
Source: Rummagene, which extracts columns of genes from supplementary tables. Genes are given as human symbols even where the study used another organism, and not in the table's order.

Column: 40337_2024_1168_MOESM1_ESM.docx-5-Unnamed_0
Genes (6): ATP5PF F8 F7 F3 F2 F5

Column: 40337_2024_1168_MOESM1_ESM.docx-6-Unnamed_0; 40337_2024_1168_MOESM1_ESM.docx-7-Unnamed_0
Genes (5): F5 F2 F7 ATP5PF F3
